Paper: PMC7408334
Source: Rummagene, which extracts columns of genes from supplementary tables. Genes are given as human symbols even where the study used another organism, and not in the table's order.

Column: main.nxml--Abbreviation; main.nxml--Unnamed_0
Caption: all factors is determined. In this study, 6 replications were performed as shown in **Table 13**  Second to sixth repetition of Interpretive Structural Modeling to achieve different levels of factors affecting project communicationsC1C2C3C4C5C6C7C8C9C10C14C15C16
Genes (11): BBS9, C12orf57, C2, C3, C4A, C5, C6, C7, C9, PLAC8, SUPT20H

Column: main.nxml--Factors
Genes (9): C12orf57, C2, C3, C4A, C5, C6, C7, C9, PLAC8
